Paper: PMC5605577
Gene lists read by software from the paper's tables and supplementary files (Rummagene). Names were converted to human gene symbols, whatever the organism studied; row order is not kept.

Column: 41467_2017_728_MOESM5_ESM.xlsx-Sheet1-Unnamed_1
Caption: in an unbiased manner, the differential expression of genes in vehicle-treated compared with trametinib-treated **4**  Supplementary Data 4
Genes (38): PTPRC, CD4, SIT1, CLEC7A, IL4, CD276, CD47, NLRC3, LAX1, CD3E, JAG2, ELF4, LAT, SLA2, SOCS5, CD2, CRTAM, IL7, NHEJ1, LCK, IL21, NCK2, THY1, GLMN, FOXP3, NCK1, SART1, SFTPD, IL18, CD7, IL2, CD3D, IL12B, ZAP70, SPINK5, EBI3, CADM1, CD28

Column: 41467_2017_728_MOESM6_ESM.xlsx-Sheet1-Unnamed_1
Caption: In total, there were 3932 genes significantly altered between MEKi and vehicle (P < 0.0**5**)  Supplementary Data 5
Genes (157): ABCD1, ANXA13, GPX7, SYNE1, SLC22A5, NLE1, PDK3, PPFIA4, CACNB2, AKR1B10, CLDN18, GABRR2, TRIM24, UHRF2, GNAZ, KCNS1, RAB35, TACR1, AGXT, TNNT2, PMCH, RGL1, PECAM1, BIRC3, BEAN1, KRT34, SKAP1, TGM1, SLC25A20, SHC3, CCL4, ALOX12B, PPP1R8, CD37, EPM2A, SLC34A1, SLC6A1, SLC7A7, CRMP1, PAPSS2, AGTPBP1, RUNX3, APBA1, GABRP, GPR37L1, EYA2, H1-4, RNF8, HSPA12A, PNOC, KCNJ5, TNNC1, INPP5J, TEK, HR, ABL2, STC2, KCNJ9, TET3, HOXA4, PIP4K2A, ACADL, RAD17, MPL, PHKG1, BMX, CTSZ, YAP1, SLC25A24, CLIP3, SNAI2, RASSF8, SCN2B, F11, PDE6A, MED13, PTPRCAP, MMP17, NID2, KCNN3, MYOM1, ZFHX2, TSN, KDM5C, CCL22, UNG, IL13RA2, EFHD1, KLK7, ECM2, ADAMTS3, DDIT3, CACNA1H, TDO2, GPR45, N4BP2L2, ARMC8, MS4A1, HTR6, CBX4, ELN, SPICE1, CGA, PRR3, TNFSF4, CCL1, STARD13, FAM161A, MDM2, PDE4B, EPHA4, EPHA3, CD83, SCNN1B, RASSF2, TRIM31, DEFA4, TBX2, PLAA, FOXA2, IL12RB1, MVD, IFNA2, HNF1B, S1PR1, GCH1, TFEC, HOXA2, C8G, DGKQ, IGFBP3, RRAD, PMEL, ADAM12, PTPN22, SLCO2B1, GHRH, KCND3, HOXC4, BAG2, PRRG2, RUNX2, RIPOR2, HSD3B1, MAP7, ARL4A, PROZ, AGRP, MAN2A2, IL10RA, B3GALT5, BMP7, CXCL11, ROCK1, TNFSF14, SLC16A2, MRAS

Column: 41467_2017_728_MOESM7_ESM.xlsx-Sheet1-Unnamed_1
Caption: genes such as CD3ε, CD4, CD8α, CD28, TCR-β, TNFs, and various chemokine receptors (CXCR4, CCR**6**)  Supplementary Data 6
Genes (15): EDA2R, PYCARD, CARD11, IKBKB, BCL10, EDA, PRKCQ, NPM1, UBE2V1, TNF, CAMK2A, NLRC3, ERC1, PRDX3, RELA

Column: 41467_2017_728_MOESM4_ESM.xlsx-Sheet1-Unnamed_1
Caption: 7, where we observed that TILs were beginning to recover from MEKi treatment (Fig. **3**)  Supplementary Data 3
Genes (187): BLNK, SEMA7A, IL15, WAS, LCP2, IL17A, CRHR1, MAP4K2, TAPBP, CD79A, FOXP3, CD96, CCL24, SP2, CD79B, DPP8, SLA2, YTHDF2, CTSC, CEBPB, IFITM3, BST1, S1PR4, ATP6V0A2, CCR2, TGFB1, SFTPD, RFX1, FYN, CST7, ELP1, CCL5, TRAF6, IL18BP, GBP2, LAX1, RAG1, IL4, IL2RG, DPP4, TCF7, NFIL3, KRT1, TNFRSF4, GTPBP1, LY86, PRKRA, XBP1, LY75, LAT2, IL6ST, NFAM1, CCR4, MBL2, CCL20, BCL2, HAMP, ARHGDIB, ZEB1, IKBKG, IL6, CCR6, CD22, PSMB10, LTF, CIITA, HRH2, MR1, IL18, POU2F2, DEFB1, IL10, CXCR4, NCR1, CD83, MAP3K7, TNFRSF14, GPR65, ST6GAL1, GEM, CCR5, CD7, CTSW, TREM1, BCAR1, CTLA4, GPR183, TCF12, ETS1, MS4A2, C1QBP, CCR8, OPRD1, CTSS, CNR2, FYB1, CCL22, GZMA, APOA4, EBI3, IL7, IL7R, SEMA4D, CCL2, AQP9, IRF8, CX3CL1, MBP, TLR7, PTGER4, LAT, IL27RA, TLR8, RSAD2, EREG, TRAT1, AIM2, APOA2, SEMA3C, PAX5, DMBT1, BNIP3, APOA1, BST2, VTN, IL1R2, CD40LG, IL2, CD86, CXCL12, IL10RB, VIPR1, FCGR2B, RGS1, CADM1, MALT1, SKAP1, IL2RA, PTPRC, CD28, CXCL13, CD164, TARBP2, C2, MADCAM1, IGSF6, C5AR1, MNX1, THY1, CCL4, ZAP70, TGFB2, BCL10, NCF4, CMKLR1, TRAF2, SOCS5, CFHR1, IL16, PTAFR, PDCD1, IFITM2, IL17B, FTH1, TREM2, FCGRT, CCL25, CEBPG, MS4A1, SPINK5, OPRK1, CD74, CRTAM, IL12A, IK, CCR9, COLEC12, PRELID1, POU2AF1, IL12B, CD274, CHUK, CTSG, CHST4, CCR1, APLN, TNFAIP1
